Paper: PMC12024485
Gene lists read by software from the paper's tables and supplementary files (Rummagene). Names were converted to human gene symbols, whatever the organism studied; row order is not kept.

Column: CTS-18-e70230.nxml-TABLE_1-Gene
Genes (13): ABCG2, CYP2C19, VKORC1, NAT2, CYP3A4, CYP2D6, CYP3A5, DPYD, SLCO1B1, CYP2B6, TPMT, NUDT15, CYP2C9
